Source: Rummagene, which extracts columns of genes from supplementary tables. Genes are given as human symbols even where the study used another organism, and not in the table's order.

Genes (10): ATM BRCA1 BRCA2 GSK3B H2AX MAD2L2 MDC1 MRE11 NHEJ1 RAD51
Column: ebc-64-ebc20200008.nxml--DSB_repair_protein
Caption: levels of a variety of DSB repair factors to augment the DDR to DSBs (**Table 1**)  DSB repair factors and miRNAs which target themH2AXATMCtIPMRE11MDC1MAD2L253BP1BRCA1BRCA2RAD51RAD51cDNA-PKcKu80Ku70Lig4XLFGSK3B

Paper: PMC7592198
